Paper: PMC10034418
Source: Rummagene, which extracts columns of genes from supplementary tables. Genes are given as human symbols even where the study used another organism, and not in the table's order.

Column: main.nxml--Mismatches
Caption: proximity to exons were selected for the screening (off-targets and primers are listed in **Tables 3**)  Sequencing results from selected sgRNA2 and sgRNA6 off-targets3CELSR12HEY1PRRX1LAMC1RIMS1
Genes (5): PRRX1, CELSR1, LAMC1, HEY1, RIMS1
